Paper: PMC12249442
Gene lists read by software from the paper's tables and supplementary files (Rummagene). Names were converted to human gene symbols, whatever the organism studied; row order is not kept.

Column: diagnostics-15-01690.nxml-Table_4-Unnamed_0
Genes (5): SFTPA1, SFTPA2, SFTPB, SFTPC, SFTPD
